Paper: PMC3396711
Gene lists read by software from the paper's tables and supplementary files (Rummagene). Names were converted to human gene symbols, whatever the organism studied; row order is not kept.

Column: NIHMS368879-supplement-2.xlsx-TableS13-Unnamed_1
Caption: sites in the same patient, and eleven treatment naïve, high-grade localized prostate cancers (T1-T97) (**Supplementary Table 1**)
Genes (31): MTMR11 FASN AKT2 B4GALNT4 TRIP12 FLNB FOXA1 AGAP3 BCL2L11 ACIN1 AHNAK SPHK2 KMT2C TUBGCP2 ERBB2 PFKP HPCAL1 MRTFB OTUD7B HSF1 ABCC2 UBIAD1 TRAF7 MAP7D1 MBNL1 CNOT1 HOOK2 NUFIP2 ADCY9 NR1D2 PPP4R1

Column: NIHMS368879-supplement-2.xlsx-Table14-Unnamed_1
Caption: sites in the same patient, and eleven treatment naïve, high-grade localized prostate cancers (T1-T97) (**Supplementary Table 1**)
Genes (7): LGSN STAG2 AR LARP1B TRRAP S1PR3 MAST1

Column: NIHMS368879-supplement-2.xlsx-TableS15-Unnamed_1
Caption: sites in the same patient, and eleven treatment naïve, high-grade localized prostate cancers (T1-T97) (**Supplementary Table 1**)
Genes (54): TADA2A CHST2 HSPA1L EXTL3 CNOT3 DRC4 NAV3 GNAI2 APC THNSL1 TP53 CEP89 BEND3 STK11 CDKN2A EIF4ENIF1 CTNNB1 MTO1 DOK6 ACTR10 PTEN TRAF4 MEN1 EPHB4 PSMD3 SLCO4A1 BAP1 TMBIM4 FKBP8 NPTN KCNQ5 SMTN TRIM16 UBE2O DNAJA2 RASA1 GPS2 RAPGEF1 GNA11 BSDC1 NLE1 EP400 GMPR2 HUS1 ZDHHC11 KIF3A BRAF HERC2 AKT1 MAMDC4 HRAS DDX50 H2BC5 NEK9

Column: NIHMS368879-supplement-2.xlsx-TableS16-Supplementary_Table_16_Statistically_significant_protein-coding_mutations_in_prostate_cancer
Caption: sites in the same patient, and eleven treatment naïve, high-grade localized prostate cancers (T1-T97) (**Supplementary Table 1**)
Genes (8): AR ZFHX3 APC CDK12 OR5L1 PTEN TP53 RB1

Column: NIHMS368879-supplement-2.xlsx-TableS19-Unnamed_10
Caption: sites in the same patient, and eleven treatment naïve, high-grade localized prostate cancers (T1-T97) (**Supplementary Table 1**)
Genes (6): SPINK1 ETV4 CHD1 ERG ETV1 ETV5
